Paper: PMC9279554
Gene lists read by software from the paper's tables and supplementary files (Rummagene). Names were converted to human gene symbols, whatever the organism studied; row order is not kept.

Column: fimmu-13-936579.nxml--Target
Caption: than a dozen of substrates of RNF115 have been identified since its discovery ( **Table 1**)  Substrates of RNF115RNF115HIV-1 GagIκBαMAVSMITAEGFRRAB1A/RAB13p21p53APCc-Myc
Genes (7): APC STING1 EGFR RNF115 MYC MAVS TCEAL1
